Paper: PMC5405564
Gene lists read by software from the paper's tables and supplementary files (Rummagene). Names were converted to human gene symbols, whatever the organism studied; row order is not kept.

Column: zjev-6-1314073.nxml--Gene
Caption: between hypoxia versus normal; and one and six proteins, respectively, between hypoxia versus inflammation (**Table 2**)  Significantly differentially expressed exosomal proteinsLAMA3CCT8PLECC3FN1DYNC1H1FASNTFLOXL2HSPG2THBS1LAMA4FLNACO3TNCLGALS3BPTUBB4BEIF3CCCT2LAMA1
Genes (19): C3, CCT2, CCT8, DYNC1H1, EIF3C, FASN, FLNA, FN1, HSPG2, LAMA1, LAMA3, LAMA4, LGALS3BP, LOXL2, PLEC, TF, THBS1, TNC, TUBB4B
